Paper: PMC4149353 (part 4 of 7)
Gene lists read by software from the paper's tables and supplementary files (Rummagene). Names were converted to human gene symbols, whatever the organism studied; row order is not kept.

Column: pone.0102909.s002.xlsx-Cortex_DLB_DOWN-Symbol
Caption: **Table S2**  DEG lists for microarray. (XLSX)  Click here for additional data file
Genes (2017): A4GALT ABCA5 ABCA9 ABCB1 ABCC8 ABCD2 ABI3BP ABLIM3 ABR ACADL ACKR1 ACKR3 ACOT9 ACTA2 ACTB ACTC1 ACTG1 ACTG2 ACTN1 ACTR10 ACTR2 ACTR3B ACTR3C ADAM11 ADAM23 ADAM33 ADAM9 ADAMTS1 ADAMTS15 ADAMTS3 ADAMTSL1 ADCY1 ADCY4 ADD2 ADGRA2 ADGRG6 ADGRL2 ADGRL4 ADGRV1 ADH1B ADIRF ADORA2B AEBP1 AFAP1 AFAP1L1 AFF2 AFF3 AGT AHCYL1 AHCYL2 AHI1 AHSP AIF1 AK5 AKAP13 AKAP5 AKR1C1 AKR1C2 ALAS2 ALB ALDH1A1 ALDH1L2 ALKAL2 ALOX5AP ALPL ALS2CL AMIGO2 AMOTL1 AMPH AMY2B ANGPT1 ANGPTL1 ANKDD1A ANKMY2 ANKRD24 ANKRD30B ANKRD30BL ANKRD6 ANKS1B ANO3 ANO6 ANOS1 ANPEP ANTXR1 ANTXR2 ANXA1 ANXA11 ANXA2 ANXA6 AOC3 AOX1 AP1G2 AP3B2 AP3M2 APCDD1 APEX1 APLNR APLP2 APOBEC3F APOD APOL1 APOL4 APOLD1 AQP9 ARF1 ARF3 ARHGAP10 ARHGAP18 ARHGAP20 ARHGAP26 ARHGAP32 ARHGDIB ARHGEF28 ARHGEF3 ARHGEF9 ARK2C ARL4D ARL6IP1 ARMC9 ARMCX4 ARNT2 ARPC1A ARPC1B ARPC2 ARPP21 ARSG ART3 ARTN ASPN ASS1 ASTN1 ATCAY ATL1 ATL2 ATP10D ATP1A1 ATP1A3 ATP1B2 ATP2A2 ATP2B1 ATP2B2 ATP2B3 ATP2B4 ATP4A ATP6AP2 ATP6V0C ATP6V0D1 ATP6V1A ATP6V1B2 ATP6V1C1 ATP6V1G2 ATP6V1H ATP8B1 AVP B2M B3GALNT1 B3GALT1 B4GALT1 B4GALT4 B4GALT5 B4GALT6 B9D1 BABAM2 BAIAP2 BAMBI BASP1 BBS1 BCAP29 BCL11A BEX1 BEX5 BHMT2 BICC1 BIVM BLVRA BMAL2 BMP4 BMP5 BMP6 BMPER BMPR2 BMX BNC2 BOC BPGM BRINP2 BSG BSN BTG1 BTG2 C11orf87 C14orf132 C16orf89 C1QA C1QB C1QC C1QTNF1 C1R C1RL C1S C1orf162 C1orf54 C1orf87 C2 C2CD5 C2orf80 C5AR1 C5AR2 C7 C8orf34 CA1 CA10 CA4 CA5B CABLES1 CABP1 CACNA1A CACNA1B CACNA1C CACNA1D CACNA1E CACNA2D1 CACNA2D3 CACNB1 CACNB2 CACNB3 CACNB4 CACNG2 CACNG3 CACNG4 CADPS CALB1 CALB2 CALCRL CALD1 CALHM5 CALM3 CALN1 CALR CALY CAMK1 CAMK1D CAMK1G CAMK2A CAMK2B CAMK2N1 CAMK4 CAMKK2 CAMKV CAP2 CAPG CAPZB CARMIL1 CARTPT CASP4 CASQ2 CASTOR1 CAT CAV1 CAV2 CBLN2 CCDC121 CCDC14 CCDC177 CCDC28B CCDC3 CCDC32 CCDC6 CCDC68 CCDC80 CCK CCL19 CCL26 CCN1 CCN2 CCND1 CCND2 CCNG2 CCSER1 CD14 CD151 CD163 CD177 CD200 CD38 CD4 CD46 CD47 CD48 CD53 CD68 CD69 CD74 CD81 CD93 CD99 CDC37L1 CDC40 CDC42 CDC42EP3 CDC50B CDC6 CDC7 CDH1 CDH10 CDH11 CDH13 CDH18 CDH5 CDH6 CDH8 CDH9 CDK14 CDK2 CDK20 CDKL5 CDKN1A CDO1 CDYL2 CEBPB CEBPD CELF2 CELF3 CELF4 CELF5 CELF6 CEMIP CEMIP2 CEP170B CERS6 CETN2 CFAP126 CFAP221 CFAP263 CFAP47 CFAP69 CFB CFH CFI CHAD CHD3 CHD5 CHGB CHI3L2 CHL1 CHML CHMP1B CHN1 CHRDL1 CHRM1 CHRM3 CHRM4 CHRNA2 CHRNA6 CHRNB3 CHST15 CHSY3 CIMAP3 CIP2A CIRBP CISD1 CIT CITED2 CLDN12 CLDN5 CLEC1A CLIC1 CLIC6 CLMP CLN5 CLSTN3 CLVS1 CLVS2 CNKSR2 CNN1 CNNM1 CNR1 CNTN3 CNTN5 CNTNAP5 COBLL1 COG1 COL11A1 COL14A1 COL1A1 COL1A2 COL3A1 COL4A1 COL4A2 COL5A2 COL6A3 COLEC12 COLQ COPS7A COPZ2 CORO6 COX7A1 CP CPAMD8 CPE CPED1 CPLX2 CPNE4 CPNE5 CPNE8 CPXM2 CPZ CRABP1 CRABP2 CREG1 CREG2 CRIM1 CRIP2 CRISPLD2 CRLF1 CRMP1 CRY2 CRYGN CRYM CSAD CSGALNACT1 CSMD1 CSMD3 CSPG4 CSRNP3 CST3 CTNNA2 CTNNAL1 CTSA CTSB CTSH CTSK CTSO CTSS CTXN3 CUX2 CX3CL1 CXADR CXCL1 CXCL12 CXCL14 CXCL2 CXCL8 CYBA CYBRD1 CYFIP1 CYFIP2 CYP11A1 CYP1B1 CYP21A2 CYP2C8 CYP2E1 CYP4B1 CYP4F11 CYP4X1 CYP4Z1 CYRIA CYSLTR1 DAAM1 DAB1 DAB2 DACH2 DAGLB DAP DAPK1 DCAF12 DCAF6 DCC DCLK1 DCLK3 DCN DCT DDN DDOST DDX60 DENND3 DEPP1 DES DGKA DGKG DHRS11 DHRS3 DIAPH1 DIAPH2 DIRAS2 DIRAS3 DISP1 DKK2 DLG3 DLG4 DLGAP1 DLGAP2 DLGAP3 DMD DMGDH DMXL2 DNAJB9 DNAJC10 DNAJC15 DNAJC5G DNALI1 DNASE1L3 DNM1 DOK6 DPH6 DPP10 DPP6 DRAM1 DRP2 DSC1 DSC2 DSC3 DSCAM DSG2 DSP DSTN DTX2 DUSP1 DUSP11 DUSP5 DUSP6 DYNC1I1 DYNC2LI1 DZIP1 EBF1 ECHDC2 ECM2 ECRG4 EDN1 EDNRA EDNRB EEF1A2 EEF2 EEIG2 EFEMP1 EFEMP2 EFNB2 EFNB3 EFR3A EGFL6 EGR1 EIF2S3 EIF4A2 EIF4A3 ELAPOR1 ELAVL2 ELFN2 ELK3 ELMOD1 ELOVL2 ELOVL7 EMD EML6 EMP1 EMP2 EMP3 ENC1 ENKUR ENPP6 ENTPD1 ENTPD2 ENTPD3 EOGT EOLA2 EPAS1 EPB41L4B EPHA4 EPHA5 EPHA6 EPHA7 EPHB1 ERAP1 ERBB2 ERC2 ERICH3 ESYT2 ETNPPL ETS2 ETV6 EVA1C EXO1 EXT1 EXTL1 EYA1 F11R F13A1 F3 FABP7 FADS3 FAM110B FAM117A FAM162B FAM167A FAM171B FAM20A FAM234B FAM91A1 FANK1 FAR2 FASTKD2 FASTKD3 FAT3 FBLN1 FBLN5 FBLN7 FBN1 FBXL16 FBXL2 FBXO16 FBXO3 FBXO32 FBXO34 FBXO36 FBXO6 FBXW7 FCER1G FCGBP FCGR2B FGD5 FGD6 FGF12 FGF14 FGF7 FGL2 FHIP1A FHIP2A FHL1 FHL2 FHL5 FIBIN FILIP1 FILIP1L FKBP11 FKBP1A FLNA FLNB FLRT2 FLRT3 FLVCR2 FMO2 FMO4 FMOD FN1 FNDC9 FOLR2 FOS FOSL2 FOXC1 FOXO3 FOXP1 FOXP2 FOXS1 FREM1 FRMPD4 FRRS1L FRY FRZB FSHR FSTL1 FSTL4 FSTL5 FXYD1 FXYD5 FXYD6 FXYD7 FZD3 FZD6 G3BP2 GABARAPL1 GABBR2 GABRA1 GABRA2 GABRA3 GABRA4 GABRB1 GABRB2 GABRB3 GABRD GABRE GABRG1 GABRG2 GABRG3 GAD1 GAD2 GADD45A GADD45B GADD45G GALNT11 GALNT14 GALNT15 GALNT16 GALNT17 GALNT3 GAP43 GAPT GASK1B GBP1 GBP2 GBP3 GCNT2 GCNT4 GDA GDF15 GFAP GGCT GGT5 GGTA1 GH2 GHR GIMAP4 GIMAP7 GIMAP8 GJA5 GJB2 GJB3 GJB6 GLCE GLDC GLIPR1 GLMP GLO1 GLP2R GLRA3 GLRB GLRX GLS GLT8D2 GMDS GMPR GNAI2 GNAL GNB5 GNG11 GNG2 GNG3 GNG4 GOLGA8A GOLM1 GORAB GOT1 GP6 GPATCH2 GPC3 GPC5 GPC6 GPCPD1 GPM6A GPNMB GPR155 GPR158 GPR183 GPR19 GPR21 GPR22 GPR26 GPR4 GPR52 GPR63 GPR83 GPRASP1 GPRC5A GPRC5C GPX3 GRHL1 GRIA1 GRIA2 GRIA3 GRIA4 GRIK1 GRIK2 GRIN2A GRIN2B GRK5 GRM1 GRM5 GSAP GSPT2 GSTA4 GSTM3 GSTO1 GSTP1 GUCY1B1 GULP1 H1-2 H1-3 H1-4 H1-5 H2AC16 H2BC14 H2BC9 H3-3B H4C4 HACD4 HACE1 HAPLN3 HBB HBD HCLS1 HCN1 HDAC7 HECTD2 HECW1 HEMGN HERC6 HERPUD1 HEXB HEY1 HGSNAT HLA-A HLA-B HLA-C HLA-DMA HLA-DPA1 HLA-DPB1 HLA-DRA HLA-E HLA-F HLF HMGN4 HNMT HOOK1 HOPX HPCA HPCAL1 HPCAL4 HPRT1 HPSE2 HRH2 HS3ST4 HS6ST3 HSD17B2 HSD17B8 HSP90B1 HSPA5 HSPB3 HSPG2 HTR1A HTR1E HTR2A HTR3B HTR5A HYKK ICA1 ICA1L ID1 ID2 ID3 IDH2 IDH3G IDS IFI44 IFITM1 IFITM2 IFNGR1 IFT22 IGF2BP2 IGFBP2 IGFBP3 IGFBP4 IGFBP5 IGFBP6 IGFBP7 IGSF10 IGSF9B IL12RB2 IL18 IL18R1 IL1R1 IL1RAP IL23A IL32 IL33 IL33R IL38 IL4R ILDR2 IMMT INA INPP4A INPP4B INSIG1 INTS3 IPCEF1 IQSEC2 IRF6 ISG20 ISLR ITFG1 ITGA10 ITGA3 ITGA4 ITGA5 ITGA8 ITGA9 ITGB2 ITGB3 ITGB4 ITGBL1 ITIH2 ITIH3 ITIH4 ITM2A ITM2C ITPKA ITPR1 ITPR3 ITPRIP JAG1 JAK2 JAM2 JAZF1 JMJD1C JPT1 JUN JUNB KALRN KANK2 KCNA4 KCNA5 KCNAB1 KCNAB2 KCNB1 KCNC2 KCND2 KCNG3 KCNH1 KCNH3 KCNIP1 KCNIP2 KCNIP4 KCNJ3 KCNJ6 KCNK2 KCNMA1 KCNMB1 KCNN2 KCNQ5 KCNS1 KCNS2 KCNT2 KCNV1 KCTD1 KCTD12 KCTD15 KCTD16 KDR KIAA0040 KIAA0513 KIAA0753 KIAA0825 KIAA1217 KIAA1549L KIAA1671 KIF17 KIF9 KIRREL1 KIT KLF10 KLF12 KLF2 KLF4 KLF5 KLF6 KLF8 KLF9 KLHL14 KLRC3 KMO KRTAP4-12 KYAT3 KYNU L1CAM LAMA4 LAMB1 LAMC1 LAMP5 LAMTOR3 LANCL2 LAPTM4A LBH LCP1 LDAH LDB2 LEPR LGALS3 LGALS8 LGALSL LGI1 LGI2 LGMN LHFPL6 LIMA1 LIMD1 LIMK2 LIN7A LIN7C LINGO2 LIX1 LMCD1 LMO3 LMO7 LMOD1 LOC728392 LONRF2 LOX LPAR4 LPAR6 LPCAT3 LPP LRCH1 LRFN2 LRFN5 LRP1 LRP12 LRRC28 LRRC32 LRRC39 LRRC3B LRRC49 LRRC57 LRRK2 LRRTM1 LRRTM2 LRRTM4 LST1 LTBP1 LTBP2 LTBP4 LTF LUM LUZP2 LY6E LY6G6C LY6H LY96 LYPD6B LYVE1 LYZ M6PR MAB21L1 MACROD2 MACROH2A2 MAFB MAGEA8 MAGED1 MAGI3 MAL2 MAMDC2 MAN1A1 MAN1C1 MAOA MAP2 MAP2K1 MAPK1 MAPK10 MAPK13 MAPRE3 MARCKS MARK1 MAS1 MAST4 MATCAP2 MATN3 MBNL3 MBOAT1 MCAM MCC MCHR2 MCM3 MCOLN3 MCTP1 MCTP2 MDH1 MDH1B ME3 MED12L MED29 MEDAG MEF2C MEF2D MEIS3 MEOX2 MERTK MEST MET METRNL MFAP4 MFSD8 MGP MGST1 MICAL2 MID1 MKNK1 MKRN2 MLC1 MLIP MLLT11 MMD2 MME MMGT1 MMP14 MMP16 MMP2 MMRN1 MMRN2 MNS1 MOB1B MORN4 MOV10 MPC2 MPP1 MPP7 MPPED2 MPZL1 MPZL2 MR1 MRC2 MRTFB MS4A4A MS4A6A MS4A8 MSN MSX2 MVP MXRA8 MYC MYEF2 MYH10 MYH11 MYH9 MYL12B MYL6 MYL9 MYO1B MYO5C MYOC MYOCD MYOF MYT1L N4BP2L1 NAMPT NAP1L2 NAP1L3 NAP1L5 NAPB NBEA NCALD NCDN NCEH1 NCOR2 NCR1 NCS1 NDFIP1 NDNF NDRG4 NDST3 NDUFC2 NECAB1 NECAB2 NECAP1 NEDD4L NEFL NEGR1 NELL1 NELL2 NET1 NETO1 NETO2 NEUROD1 NEUROD2 NEXMIF NEXN NFKBIZ NGEF NIBAN1 NID1 NID2 NIPAL2 NIPSNAP3B NIT2 NKAIN3 NKAIN4 NKRF NME1 NME5 NMNAT2 NMUR2 NNAT NNMT NOL4 NOS1 NOTCH3 NOVA1 NPHP1 NPNT NPTN NPTX1 NPTXR NPY1R NPY2R NPY5R NR2F1 NR2F2 NR4A1 NRCAM NRIP3 NRN1 NRP1 NRP2 NRXN1 NSF NSG1 NSG2 NSMF NT5DC3 NT5E NTN4 NTNG2 NTRK3 NTSR2 NUCB1 NUCB2 NUDT21 NUMBL NXPH1 NXPH2 NYAP2 NYNRIN OBSL1 OCA2 ODC1 ODF2L OGA OGN OLA1 OLFM1 OLFM3 OLFML2A OLFML2B OLFML3 OMD OPCML OR2L2 OR51E1 OR51E2 OSBPL10 OSBPL6 OSCP1 OSMR OSR1 OTOGL OXCT1 OXR1 P2RY14 PABIR1 PACRG PACSIN1 PACSIN2 PAH PAK1 PAK3 PAK5 PAK6 PALMD PAM PAMR1 PAPLN PAPSS2 PAQR5 PARD3B PARM1 PARP2 PARP8 PARVA PATJ PBX1 PCDH1 PCDH11X PCDH15 PCDH18 PCDH19 PCDH8 PCDHB10 PCDHB11 PCDHB13 PCDHB4 PCDHB9 PCDHGA10 PCDHGA9 PCDHGC5 PCK1 PCOLCE PCP4L1 PCSK1 PCSK1N PCSK2 PCYOX1L PDCD6 PDE1A PDE1B PDE2A PDE3A PDE5A PDE7B PDE8B PDGFC PDGFD PDGFRA PDGFRB PDGFRL PDK4 PDLIM1 PDLIM4 PDP1 PDPN PDZD2 PDZD4 PDZRN3 PDZRN4 PEAR1 PECAM1 PER2 PEX11B PFKM PFN1 PFN2 PGAP3 PGGT1B PGK1 PGM2 PGM2L1 PGR PHACTR1 PHACTR2 PHKG1 PHLDA1 PHLDB2 PHYHIP PI15 PIANP PID1 PIGB PIGG PIGQ PIGZ PIK3R3 PIP5K1B PITPNA PITPNC1 PITPNM2 PITPNM3 PKDCC PKM PKNOX2 PKP2 PLA1A PLA2G2A PLA2G4A PLA2G5 PLA2R1 PLAAT4 PLAGL1 PLAT PLAU PLBD1 PLCB1 PLCB4 PLCE1 PLCL2 PLD3 PLEKHA5 PLEKHA6 PLEKHH2 PLEKHO1 PLK2 PLN PLP2 PLPPR4 PLPPR5 PLS3 PLSCR1 PLSCR4 PLTP PLXNA2 PLXNA4 PLXNC1 PNCK PNMA2 PNMA3 PNMA8A PNOC PNP PODN POGLUT3 PON3 POSTN PPAN PPDPF PPFIA2 PPFIBP1 PPIB PPIP5K2 PPL PPM1H PPME1 PPP1R2 PPP2CA PPP2R1A PPP3CA PPP3CB PPP3R1 PPT1 PRAG1 PRDM1 PRDM6 PRDX6 PREP PREPL PRG4 PRICKLE1 PRKAA2 PRKAB1 PRKAG2 PRKAR1A PRKAR1B PRKAR2B PRKCA PRKCB PRKCD PRKCG PRKG1 PRMT8 PRNP PROCR PROS1 PRPS2 PRRT2 PRRX1 PRSS16 PRSS23 PRXL2A PRXL2B PSD PSD3 PSMA1 PSMB2 PSMB9 PSMD13 PSMG2 PSTPIP2 PTCHD4 PTDSS1 PTER PTGDR PTGDS PTGER4 PTGIS PTGS2 PTH2R PTK2B PTK7 PTN PTP4A3 PTPN14 PTPN18 PTPN3 PTPN5 PTPRE PTPRG PTPRM PTPRN PTPRO PTPRR PTPRZ1 PVALB PXDN PXYLP1 PYCARD PYGL PYROXD1 R3HDM1 RAB11A RAB15 RAB27A RAB27B RAB34 RAB3A RAB3C RAB6B RALYL RAP1GAP2 RAPGEF2 RAPGEFL1 RAPH1 RARB RASAL2 RASD1 RASD2 RASL11B RASSF10 RBFOX1 RBFOX2 RBM24 RBM3 RBM47 RBMS1 RBMS2 RBMS3 RBP4 RBPMS RBPMS2 RCAN2 RCOR1 RDH10 RELL1 RELN REPS1 RERGL RFTN1 RFX3 RGMB RGS1 RGS2 RGS4 RGS5 RGS6 RGS7 RGS7BP RGS9 RHBDD2 RHOB RIMBP2 RIMKLB RIMS3 RIPOR2 RLBP1 RMDN2 RNASE4 RND1 RND3 RNF135 RNF144B RNF150 RNFT1 ROBO2 ROCK2 ROS1 RPGR RPGRIP1L RPH3A RPL10 RPN2 RPS3 RRAS RSPO2 RTCA RTF1 RTN1 RTN4IP1 RTN4R RUNDC3A RUNDC3B RUNX1T1 RWDD2B S100A10 S100A11 S100A12 S100A16 S100A4 S100A8 S100A9 S1PR3 SAT1 SCAI SCAMP1 SCAMP5 SCARA5 SCG2 SCG3 SCG5 SCN1A SCN2A SCN2B SCN3A SCN3B SCPEP1 SCRG1 SCUBE1 SCYL2 SDC2 SDC4 SDCBP SDS SEC16B SEC24D SECTM1 SEL1L3 SELP SEMA3D SEMA4F SERP1 SERPINA1 SERPINA3 SERPINB1 SERPINB8 SERPIND1 SERPINE1 SERPINE2 SERPINF1 SERPING1 SERPINI1 SERTM1 SETBP1 SEZ6L SFRP2 SH2D3C SH3BGRL2 SH3BP5 SH3GL2 SHANK2 SHANK3 SHC1 SHC3 SHISA6 SHISA9 SHISAL1 SIDT1 SIK1 SIPA1L1 SIRAL2 SIX1 SLC12A5 SLC12A8 SLC13A4 SLC14A1 SLC16A14 SLC16A4 SLC16A6 SLC16A9 SLC18B1 SLC19A2 SLC1A1 SLC1A2 SLC1A3 SLC22A2 SLC22A3 SLC22A6 SLC22A8 SLC22A9 SLC24A3 SLC24A4 SLC25A12 SLC25A25 SLC25A34 SLC25A37 SLC26A2 SLC26A8 SLC27A2 SLC27A3 SLC2A13 SLC35E2B SLC35F1 SLC35F4 SLC37A1 SLC38A1 SLC38A11 SLC39A1 SLC39A10 SLC43A2 SLC45A4 SLC47A1 SLC49A4 SLC4A4 SLC60A1 SLC66A3 SLC6A1 SLC6A11 SLC6A13 SLC6A16 SLC6A17 SLC6A20 SLC7A2 SLC7A8 SLC8A2 SLC9A2 SLC9B2 SLCO1C1 SLCO2A1 SLF1 SLFN11 SLIT2 SLIT3 SLITRK3 SLITRK4 SLPI SMAD3 SMAP2 SMARCA1 SMIM24 SMOC2 SNAI2 SNAP25 SNAP91 SNCAIP SNCB SNED1 SNORC SNRK SNX10 SNX32 SNX7 SORBS1 SORBS2 SORCS1 SORCS3 SPARC SPARCL1 SPATA6L SPEF2 SPICE1 SPINK6 SPINT2 SPOCK2 SPRR2A SPRYD3 SPTAN1 SPTLC3 SQOR SRGN SRL SRPX2 SRRM4 SRSF5 SST ST6GAL1 ST6GALNAC2 ST6GALNAC5 ST8SIA3 STAB1 STARD8 STAT4 STAT6 STC1 STEAP2 STEAP4 STIM1 STING1 STK26 STK38L STMN3 STOM STON1 STRA6 STRIP2 STS STX1B STXBP1 STXBP5L STXBP6 SUB1 SULF1 SULF2 SULT1B1 SULT1C2 SULT1C4 SUMO1 SUN1 SURF4 SUSD1 SUSD2 SUSD4 SUSD5 SUSD6 SVIL SVOP SYBU SYN1 SYN2 SYN3 SYNGR3 SYNJ1 SYNPO2 SYNPR SYP SYT1 SYT13 SYT16 SYT4 TACC1 TACC2 TAFA1 TAFA2 TAGLN TAGLN2 TAGLN3 TARBP1 TBC1D24 TBC1D8 TBX15 TBX18 TCEAL2 TCF7L2 TCIM TCN2 TCTN2 TCTN3 TDRD1 TEK TENM2 TENT5A TENT5B TENT5C TES TESPA1 TFDP1 TGFB1I1 TGFBI TGFBR2 TGFBR3 TGM2 THBD THBS1 THRB THSD4 THY1 TIAM2 TIMP1 TIMP3 TIMP4 TINAGL1 TIPRL TLCD4 TM2D2 TM4SF1 TM9SF1 TM9SF2 TMCO1 TMED4 TMEM100 TMEM106B TMEM130 TMEM14A TMEM154 TMEM176B TMEM178A TMEM196 TMEM200A TMEM205 TMEM220 TMEM231 TMEM234 TMEM35A TMEM35B TMEM37 TMEM47 TMEM59 TMEM59L TMEM67 TMEM74B TMEM9 TMEM9B TMOD1 TMOD3 TMSB10 TMTC1 TMX3 TNC TNFAIP3 TNFAIP8 TNFRSF11B TNFRSF1A TNFRSF1B TNFRSF25 TNFSF10 TNFSF8 TNIK TNNT2 TNR TNXB TOB1 TOGARAM2 TOM1L1 TOMM20 TP53I11 TP63 TPD52L2 TPM1 TPM2 TPM4 TRAF3IP2 TRAF5 TRAM2 TRANK1 TRIB2 TRIM17 TRIM22 TRIM38 TRIM48 TRIM50 TRIM54 TSC22D1 TSC22D3 TSNAX TSPAN1 TSPAN13 TSPAN18 TSPAN2 TSPAN7 TSPYL1 TSPYL2 TSPYL4 TSPYL5 TSTD1 TTC14 TTC39B TTC8 TTR TUB TUBA4A TUBB2A TUBB2B TUBB4B TUBB6 TUSC3 TWF2 TXNIP TYROBP UACA UAP1 UBA5 UBLCP1 UBXN11 UCHL1 UGDH UNC13A UNC80 UPK1B USH1C USP11 USP25 USP53 UTRN VAMP2 VAMP8 VAT1L VCAM1 VCAN VCL VEGFC VIM VIP VIPR1 VIPR2 VPS13A VPS35 VSIG1 VSIG4 VSNL1 VSTM2L VWA3A VWA5A VWF WARS1 WASF1 WDR1 WDR11 WDR17 WDR47 WEE1 WFDC10A WHR1 WIF1 WLS WNK4 WNT16 WNT2 WWTR1 XBP1 XKR4 YAP1 YBX3 YIPF5 YPEL5 YTHDC2 YTHDF2 YWHAB YWHAH YWHAZ ZBBX ZBTB16 ZC2HC1A ZC3HAV1 ZC3HAV1L ZC4H2 ZCCHC12 ZDBF2 ZDHHC12 ZFAND5 ZFHX3 ZFP36 ZFP36L1 ZFPM2 ZIC1 ZIC2 ZMAT1 ZMAT4 ZNF16 ZNF33B ZNF385B ZNF385D ZNF391 ZNF670 ZNF711 ZNRD2 ZWILCH ZXDA ZYX

Column: pone.0102909.s002.xlsx-Striatum_NonPD_UP-Symbol
Caption: **Table S2**  DEG lists for microarray. (XLSX)  Click here for additional data file
Genes (1757): AACS AADAT AAMP AASS ABCA2 ABCB10 ABCC8 ABCC9 ABCG1 ABHD14A ABHD17B ABHD18 ABHD8 ABRACL ACAD8 ACAP3 ACBD6 ACCS ACD ACO2 ACOT4 ACOT8 ACTB ACTG2 ACTN1 ACTR1B ACTR3B ACYP1 ADAM11 ADAM23 ADAMTS8 ADAP1 ADAT1 ADCY1 ADCYAP1 ADGRB2 ADGRB3 ADGRE1 ADGRG1 ADGRL2 ADGRV1 ADIRF ADTRP AEBP1 AFG2B AGAP1 AGAP3 AGFG1 AGO2 AHCYL1 AHR AHRR AIF1 AK5 AKAP13 AKAP5 AKAP8L AKIRIN2 AKT1S1 ALDH8A1 ALDOA ALG1 ALG13 ALKAL2 ALKBH8 ALYREF AMER2 AMFR ANAPC2 ANAPC4 ANGPTL4 ANK3 ANKRD30BL ANKRD33B ANKRD39 ANKS1B ANTKMT ANXA1 ANXA11 ANXA7 AOPEP AP1M1 AP2A1 AP2A2 AP2M1 AP2S1 AP3B2 AP3D1 APBA2 APLNR APOBEC3G APOLD1 APP APPL1 AQP1 ARAF ARC ARF1 ARF5 ARFGAP2 ARGLU1 ARHGAP21 ARHGAP26 ARHGAP32 ARHGAP39 ARHGDIG ARHGEF25 ARHGEF4 ARK2C ARL2 ARL4C ARMCX3 ARMCX4 ARMCX5 ARPC4 ARRB2 ARRDC4 ASB13 ASH1L ASIC3 ASL ASNS ASPSCR1 ASTE1 ASTN1 ATF7IP ATM ATP1A1 ATP1A3 ATP1B2 ATP2B1 ATP2B2 ATP5F1D ATP6V0C ATP6V1G2 ATRAID ATRNL1 ATRX ATXN7L3 ATXN7L3B B2M B3GALT2 B3GLCT B4GALNT4 BAD BAIAP3 BAP1 BASP1 BBLN BBS2 BBS5 BCKDK BCL11A BCL2A1 BCL2L1 BCL6 BCL7A BCL7C BDNF BDP1 BEND5 BHLHE40 BLID BLOC1S4 BLTP2 BLZF1 BMERB1 BMP2K BMPER BNIP3L BOD1L1 BOLA3 BRD2 BRD3OS BRI3 BRINP2 BRSK2 BSG BSN BSPRY BTBD2 C11orf68 C11orf87 C15orf40 C17orf75 C19orf12 C1D C1QA C1QB C1QBP C1QC C1QTNF4 C1R C1S C1orf115 C1orf216 C1orf87 C2orf69 C3 C3orf80 C5orf34 C7 C9orf85 CA11 CAB39L CABP1 CACNA1E CACNB2 CACNB4 CADM4 CADPS2 CALM3 CALY CAMK1 CAMK1D CAMK2A CAMK2N1 CAMK4 CAMKK2 CAMKV CAMTA2 CAP2 CAPG CAPN1 CAPNS1 CARD19 CASP6 CASQ1 CAV1 CAV2 CBLN2 CBS CBX7 CCAR2 CCDC18 CCDC186 CCK CCL19 CCL2 CCN1 CCND2 CCND3 CCNH CCT6B CD14 CD163L1 CD38 CD44 CD47 CD74 CD9 CDAN1 CDC14B CDC37 CDC40 CDC42EP1 CDC42EP4 CDC42EP5 CDC7 CDH1 CDH10 CDH12 CDH13 CDH19 CDK10 CDK14 CDK5 CDK9 CDKN1C CDKN2D CEBPB CEBPD CELF1 CELF2 CELF4 CELF5 CENPT CENPV CEP15 CEP290 CEP295 CEP41 CEP72 CEP83 CERS5 CFAP298 CHCHD10 CHCHD6 CHD5 CHFR CHI3L1 CHI3L2 CHL1 CHLSN CHN1 CHRDL1 CHRM1 CHRM3 CHRNB1 CHST1 CHTF8 CHURC1 CIB1 CIMAP3 CIRBP CISD1 CKB CLCC1 CLDN5 CLEC3B CLIP1 CLN5 CLPX CLSTN1 CLSTN2 CLU CMIP CMTM5 CMTM8 CMTR1 CNIH2 CNKSR2 CNN3 CNOT2 CNTN4 CNTNAP2 COA7 COIL COL21A1 COL5A2 COLGALT2 COPE COPG1 CORO1A COX7A1 COXFA4L2 CPE CPEB4 CPNE4 CPT2 CRB2 CREG2 CRIM1 CRIP2 CRISPLD1 CRLF3 CRTAC1 CRYM CSAD CSGALNACT1 CSRP2 CSTPP1 CTBS CTDSP2 CTSB CTSD CTSH CTTN CTXN1 CUEDC1 CUL2 CUL5 CUX2 CXCL9 CXXC5 CXorf38 CYB561D2 CYBA CYBB CYBC1 CYCS CYP1B1 CYP4F11 CYP51A1 CYRIA DAAM1 DAGLB DALRD3 DARS1 DBI DBNL DBP DCAF15 DCAF16 DCAF6 DCBLD1 DCLK1 DCLRE1C DCP1B DCT DCTD DDN DDX21 DDX24 DDX41 DDX51 DDX60 DEAF1 DENND3 DENND4C DENND6A DERA DGCR2 DGKG DGKZ DHRS11 DHRS7 DIO2 DIRAS2 DKK2 DKK3 DLG2 DLG4 DMTN DNAJA3 DNAJB14 DNAJC17 DNAJC7 DNASE2 DNLZ DNM1 DNMT1 DNPH1 DOC2A DOK6 DOP1A DOP1B DPM1 DPP10 DPP8 DRP2 DTD1 DTNA DUSP12 DUSP2 DUSP28 DUSP6 DYDC2 DYNC1H1 DYNC2I1 DYNC2I2 DYNC2LI1 EBNA1BP2 EEF1A2 EEF1AKMT2 EEF2 EFHD2 EFNA5 EFNB2 EGR3 EGR4 EI24 EID2B EIF1AX EIF2S3 EIF4G1 ELAPOR1 ELF1 ELL2 EMP1 EMP3 EMX2 ENC1 ENDOG EPHA4 EPHB6 EPHX4 EPRS1 EPS15L1 ERCC2 ERF ERGIC2 ERI3 ESCO1 EXOC8 EXOSC2 EXOSC9 EXT1 EXTL1 EZR F12 F3 FABP7 FADS1 FADS3 FAHD1 FAHD2A FAM110C FAM114A1 FAM131A FAM13A FAM161A FAM163A FAM171B FAM204A FAM217B FAM228A FAM81A FAM89B FANCG FASTKD3 FAU FBXL12 FBXL15 FBXL16 FBXO17 FBXO33 FBXO41 FBXO6 FBXW7 FCER1G FCGBP FCHO1 FEM1A FER FEZ2 FEZF2 FHL2 FIS1 FKBP8 FLNA FLRT2 FLRT3 FMNL2 FN3K FN3KRP FNBP4 FNIP2 FOXG1 FOXO1 FOXP1 FOXRED2 FPGS FPR1 FREM2 FREM3 FRMD3 FRMD8 FSCN1 FSD1L FUS FXYD4 FXYD7 G6PD GABBR2 GABRA1 GABRA2 GABRA3 GABRA5 GABRB1 GABRB2 GABRD GADD45A GADD45GIP1 GALNT14 GALNT15 GALNT16 GALNT17 GALNT2 GALNTL5 GAP43 GAS7 GASK1A GATAD1 GBP1 GBP2 GBP3 GCA GCOM1 GDA GDAP1L1 GDI1 GDPD1 GFOD1 GFRA2 GINM1 GK5 GLB1L3 GLDC GLIPR2 GLIS3 GLRX GLS2 GLUD1 GLUL GNA11 GNA14 GNAI2 GNB2 GNB4 GNE GNG12 GNG2 GNG5 GNL3 GNPNAT1 GOLGA2 GOLGA8A GOLIM4 GPATCH8 GPC1 GPI GPM6A GPNMB GPR155 GPR162 GPR22 GPR37L1 GPR6 GPR63 GPT2 GRAMD4 GRB2 GREM2 GRIA2 GRIA3 GRIN1 GRIN2A GRK2 GRK3 GRM2 GSAP GSE1 GSN GSR GSTM5 GSTT1 GTF2F1 GTF2H4 GTPBP3 H1-0 H1-10 H1-2 H2AZ1 HACL1 HACL2 HAMP HAPLN4 HAUS3 HAUS7 HCLS1 HCN1 HDDC3 HECTD1 HECW1 HECW2 HERC1 HES1 HES4 HES6 HILPDA HIVEP2 HK2 HLA-A HLA-C HLA-DMA HLA-DMB HLA-DPA1 HLA-DRA HLA-E HLF HMBOX1 HMGB2 HMGCS1 HNRNPH1 HNRNPL HNRNPU HOOK1 HOPX HPCAL1 HPCAL4 HPS5 HRK HS3ST2 HS3ST4 HS6ST3 HSD17B3 HSH2D HSPA14 HSPA1B HTR2A ICAM5 ID1 ID2 ID3 ID4 IDH3G IDS IER5 IER5L IFI30 IFI35 IFI44L IFI6 IFIT3 IFITM1 IFITM2 IFNAR2 IFNGR2 IFT25 IGFBP3 IGFBP4 IGFBP7 IGSF21 ILKAP IMMP2L ING2 INIP INO80E INPP5B INPP5E INSIG1 IPCEF1 IQSEC1 IRAG2 IRF2 IRF3 ISG15 ISG20 ISLR ISLR2 ITCH ITGA3 ITGB4 ITM2C ITPKA ITPR1 JAZF1 JOSD1 JPH1 JPH3 JUN JUND KATNB1 KATNIP KBTBD12 KCNA3 KCNAB2 KCNB1 KCNC1 KCNH3 KCNIP2 KCNIP4 KCNJ3 KCNJ4 KCNJ9 KCNK1 KCNK12 KCNMA1 KCNMB4 KCNQ5 KCNS1 KCNT1 KCNT2 KCNV1 KCTD1 KCTD13 KCTD16 KCTD5 KDM2B KDM6A KDSR KHDRBS1 KIAA0319 KIAA0513 KIF1A KLC2 KLF10 KLF13 KLF2 KLF9 KLHDC3 KLHDC9 KLHL22 KLHL32 KMT2E KNDC1 KNOP1 KPNA6 KPNB1 KRABD4 KRABD5 KRAS KRR1 KRT17 KTI12 KYAT3 L2HGDH LAGE3 LAP3 LAPTM5 LARP1 LDAF1 LDB2 LDB3 LDLR LEMD2 LGALS3 LGI4 LHX2 LIAS LILRB2 LIN37 LINGO1 LINGO2 LMO3 LMO4 LMO7 LMTK1 LNX1 LRFN3 LRP1 LRP1B LRRC2 LRRC4 LRRC40 LRRC42 LRRC4B LRRC57 LRRC7 LRRC75A LRRC8B LRRCC1 LRRFIP1 LRRK2 LRRTM1 LRRTM4 LSAMP LSM14B LTBP3 LTC4S LTF LURAP1L LUZP1 LXN LY6E LY6G5B LY6H LYN LYRM9 LYZ LZIC LZTS2 M6PR MAD2L1 MAD2L2 MAF1 MAFB MAFF MAFG MAG MAGI1 MAL2 MAN1C1 MAN2A1 MANSC1 MAOB MAP2K1 MAP3K3 MAPK8 MAPK8IP1 MAPK8IP2 MAPKAPK5 MAPRE3 MAPT MARCKS MARK1 MARK2 MAS1 MAST3 MAT2A MATCAP1 MATN2 MBTD1 MCRIP1 MED13L MED16 MED24 MED29 MEF2A MEF2C MEIS3 METTL26 MGLL MGRN1 MGST1 MIB2 MICAL2 MICALL2 MIF MIGA1 MLC1 MLIP MLLT10 MLST8 MNT MPHOSPH8 MPHOSPH9 MPND MPP7 MPPED1 MREG MRPL4 MRPL54 MRPS10 MRPS30 MRS2 MRTFB MRTO4 MSL2 MSRA MSX1 MT1F MT1G MT1M MT1X MT2A MT4 MTMR9 MTR MTRFR MVB12A MVP MYADM MYH10 MYO5C MYSM1 MZT2A MZT2B N4BP2L1 NAA25 NAA35 NADK2 NAF1 NAGPA NAMPT NAP1L3 NAPA NAPEPLD NAPRT NARF NAV3 NBEAL1 NCDN NCEH1 NCKIPSD NCOR2 NCS1 NDFIP1 NDFIP2 NDRG3 NDST3 NDUFB7 NDUFC1 NDUFC2 NDUFS1 NDUFS7 NECAB1 NEFL NEGR1 NEK6 NELL2 NETO1 NEUROD1 NEUROD2 NEUROD6 NEXMIF NFIB NFIC NGEF NIM1K NKAIN1 NKTR NLK NME1 NME3 NME5 NMNAT2 NMRAL1 NMRK1 NMT1 NMT2 NMU NOL4 NPAS4 NPC2 NPDC1 NPHP1 NPHP3 NPTX1 NPTX2 NPTXR NR1D1 NR1D2 NR1H2 NR4A1 NR4A2 NRGN NRN1 NRSN2 NRXN1 NRXN3 NSMF NSUN6 NT5C3A NT5DC3 NTN4 NTNG2 NTRK3 NUAK1 NUBP2 NUCB1 NUDT14 NUMBL NUP107 NUP58 NXPH1 OAS3 OCA2 ODF2L OGDH OGFOD3 OGT OLFM1 OLFM2 OLFM3 OLIG2 OLR1 OPCML OPN3 OPRK1 OSBPL11 OSBPL3 OSGEP OSTF1 OTOGL OTUB1 OTUD7A OVGP1 P2RY1 P4HB P4HTM PAH PAK1 PAK5 PALB2 PALD1 PAMR1 PANK3 PARM1 PARP12 PCCB PCDH19 PCDH9 PCDHB10 PCDHB12 PCDHB14 PCDHB15 PCDHB16 PCDHB6 PCSK1 PCSK1N PCSK5 PDCD2L PDCD7 PDE1A PDE1B PDE2A PDIA2 PDK3 PDLIM4 PDPN PDSS1 PDXP PDZRN3 PDZRN4 PER2 PEX14 PEX7 PFDN6 PFKL PFKP PFN1 PGK1 PGLS PGM2L1 PGP PHACTR1 PHACTR4 PHAF1 PHAX PHF20 PHKG1 PHLDA3 PHYHIP PI4KA PIAS1 PIAS4 PIBF1 PIGO PIGT PIGX PIK3IP1 PIK3R1 PILRB PIN1 PITPNM1 PITPNM2 PKD1 PKDCC PKIG PLA2G7 PLAAT4 PLAC8 PLAGL1 PLD3 PLEC PLEKHA1 PLEKHA2 PLEKHM2 PLIN3 PLK2 PLLP PLP2 PLPPR4 PLPPR5 PLSCR1 PLTP PLXNA2 PLXNB2 PLXNC1 PLXND1 PMF1 PMVK PNISR PNMA8A PODXL2 POLE3 POLM POLR2D POR PPA2 PPFIA4 PPFIBP1 PPIB PPIG PPIL3 PPL PPM1K PPOX PPP1R14A PPP1R16A PPP1R2 PPP1R35 PPP2R1A PPP2R2C PPP3CA PPP3CB PPP3R1 PPP4R2 PPWD1 PRADC1 PRC1 PRDX5 PREP PRICKLE1 PRKAB1 PRKAB2 PRKAR1B PRKCB PRKCE PRMT3 PRMT7 PRMT8 PROSER3 PRPF31 PRPF6 PRPS2 PRR11 PRRC1 PRRG3 PRRT2 PRRT3 PRSS3 PRXL2C PSAP PSD PSD3 PSENEN PSG9 PSMB3 PSMB4 PSMB8 PSMB9 PSMD3 PSMG1 PSMG4 PSTK PTER PTMS PTP4A3 PTPN2 PTPN4 PTPN5 PTPRK PTPRO PTPRT PTPRU PTRH1 PUF60 PVALB PWP2 PXDN PYCR2 PYCR3 PYGL QTRT1 R3HDM1 R3HDM4 RAB1B RAB33A RAB35 RAB40A RAB40B RAB40C RAB6B RABGAP1L RABGGTA RAI2 RALBP1 RAP1A RAP1GAP2 RAPGEF1 RAPGEF2 RAPGEF4 RAPGEF6 RAPGEFL1 RASAL1 RASD1 RASGRP1 RASL10A RASL11B RASSF1 RBBP4 RBBP5 RBFOX1 RBFOX3 RBL2 RBM24 RBM25 RBM26 RBM3 RBM4 RBM42 RBM43 RCOR1 REL RETREG1 REV3L REX1BD RFTN1 RFWD3 RFX4 RFXAP RGL1 RGR RGS1 RGS11 RGS12 RGS4 RGS7BP RHBDL1 RHOB RHOBTB1 RHOBTB2 RHOC RHPN2 RIF1 RIMS3 RMND1 RNASE2 RNASET2 RND1 RNF115 RNF121 RNF126 RNF145 RNF150 RNF208 RNF24 RNF25 RORB RP9 RPL22L1 RPL27A RPL3 RPL39L RPN1 RPRM RPRML RPS23 RPS6KA1 RPS6KC1 RRAGD RRAS RSAD2 RSF1 RSKR RSPO2 RTL8A RTN1 RTN4R RUNDC3A RUSC2 RUSF1 RXFP1 RYR2 S100A11 S100A16 S100A6 S100A8 S100A9 S1PR5 SART3 SATB1 SATB2 SBF1 SBK1 SCAI SCAMP1 SCAND1 SCARA3 SCG3 SCIN SCML1 SCN1A SCN1B SCN2A SCN3B SCNN1D SDAD1 SDC3 SDF4 SDHAF4 SECISBP2L SECTM1 SELENOH SEMA4F SERPINA3 SERPINB1 SERPINF1 SERPING1 SERPINI1 SERTAD3 SERTAD4 SETBP1 SFN SFR1 SFRP1 SFRP2 SFXN3 SGK1 SGSM2 SGSM3 SH2B2 SH2D3C SH2D5 SH3GL2 SH3GLB2 SH3TC1 SHANK2 SHC3 SIDT1 SIRPA SIVA1 SKP1 SLBP SLC11A2 SLC15A4 SLC17A6 SLC17A7 SLC22A17 SLC24A2 SLC25A22 SLC25A36 SLC25A37 SLC25A43 SLC26A4 SLC27A3 SLC27A4 SLC2A10 SLC2A8 SLC30A3 SLC30A4 SLC35A1 SLC35D2 SLC35E2B SLC35E3 SLC35F2 SLC39A1 SLC39A12 SLC43A2 SLC44A1 SLC47A1 SLC4A1AP SLC60A1 SLC66A3 SLC6A9 SLC7A11 SLC8A2 SLCO1C1 SLITRK1 SLITRK4 SLITRK5 SLN SMAD9 SMAP2 SMC3 SMC5 SMIM29 SMIM43 SMPX SMURF2 SMYD2 SNAP47 SNCA SNCB SNORC SNRNP40 SNRPB SNTB2 SNX12 SNX32 SOCS7 SOD2 SOHLH1 SORCS1 SOSTDC1 SOX2 SOX5 SP4 SPATS2 SPECC1 SPG7 SPNS1 SPRYD3 SPTBN2 SPTSSA SRD5A1 SRD5A3 SREBF1 SREBF2 SRRM2 SRRM4 SRSF2 SSBP3 SSPN SSTR2 SSX2IP ST6GALNAC5 ST8SIA5 STAC2 STAMBPL1 STARD3 STARD9 STAT3 STAT4 STEAP4 STK32C STMN1 STMN4 STOX2 STPG1 STT3A STX1A STXBP1 STXBP5 STXBP5L SUCLA2 SUGP2 SULF1 SV2B SVOP SYMPK SYN1 SYN2 SYN3 SYNGR2 SYNPR SYP SYT1 SYT13 SYT16 SYTL2 TACC1 TAF10 TAF11 TAF1D TAF6 TAFA1 TAFA2 TAGLN2 TAGLN3 TANC2 TARBP1 TARDBP TBC1D24 TBC1D7 TBCC TBL1XR1 TBR1 TCEA3 TCEAL1 TCERG1 TCERG1L TCF4 TCIM TDRD9 TEF TERF1 TESK2 TESPA1 TEX9 TFAP2E TFRC TGFB1I1 TGFBR3 TGFBRAP1 TGOLN2 THAP5 THAP6 THEMIS THEMIS2 THOC2 THOP1 THRAP3 THRB THUMPD1 TIAM2 TIMM29 TIMP1 TIPE1 TIPIN TIPRL TLCD4 TLE4 TLE5 TLNRD1 TM6SF1 TM7SF2 TMA16 TMBIM1 TMBIM6 TMC7 TMED4 TMEM120A TMEM130 TMEM132B TMEM134 TMEM145 TMEM14B TMEM160 TMEM163 TMEM165 TMEM185A TMEM209 TMEM220 TMEM223 TMEM231 TMEM25 TMEM256 TMEM259 TMEM268 TMEM53 TMEM54 TMEM59L TMEM69 TMSB10 TMT1B TMTC4 TNFRSF1A TNNT2 TNRC6B TOB2 TOLLIP TOMM20 TOMM40L TOP1 TOX TOX2 TPM4 TPPP3 TPST1 TRAP1 TRHDE TRIM2 TRIM47 TRIM65 TRIM9 TRIO TRMT61B TSEN2 TSEN34 TSHZ3 TSLIG3B TSLIG3C TSNAX TSPAN14 TSPAN15 TSPAN5 TSPAN7 TSPO TSPOAP1 TSPYL1 TTC17 TTC32 TTC7B TTC9B TTF2 TTLL1 TTYH3 TUBA3C TUBA4A TUBB2B TUBB3 TUBE1 TUBGCP6 TUFT1 TWIST1 TXN2 TXNIP TYMS TYRO3 TYROBP UBE2E2 UBE2I UBE2M UBE2W UBN1 UBR7 UBXN2A UBXN6 UBXN7 UGCG UHMK1 UNC13A UNC13C UNC5A UNG UNK UPP1 UQCC3 USO1 USP10 USP11 USP20 USP28 UTP3 VAMP2 VASP VCL VCPKMT VHL VIM VIP VIPR1 VPS35 VSIG4 VSNL1 VSTM2L WASF1 WASHC4 WBP2 WBP2NL WDR13 WDR17 WDR43 WDR47 WDR54 WIF1 XK XKR6 XRCC2 YEATS4 YIPF3 YJEFN3 YPEL2 YPEL3 YPEL4 YTHDC2 YTHDF2 YWHAB YWHAE YWHAH YY1 ZBBX ZBTB16 ZBTB18 ZBTB38 ZC3H7A ZCCHC18 ZDBF2 ZDHHC13 ZDHHC23 ZFP14 ZFP30 ZFP69B ZFPM1 ZFPM2 ZHX1 ZMYM5 ZNF100 ZNF135 ZNF136 ZNF138 ZNF184 ZNF217 ZNF267 ZNF273 ZNF274 ZNF277 ZNF281 ZNF320 ZNF324 ZNF329 ZNF37A ZNF382 ZNF385B ZNF395 ZNF414 ZNF420 ZNF44 ZNF462 ZNF500 ZNF512B ZNF514 ZNF559 ZNF565 ZNF566 ZNF567 ZNF573 ZNF577 ZNF587 ZNF608 ZNF611 ZNF665 ZNF669 ZNF7 ZNF708 ZNF770 ZNF785 ZNF827 ZNF83 ZNRD2 ZNRF3 ZWILCH ZXDC
